Gene lists read by software from the paper's tables and supplementary files (Rummagene). Names were converted to human gene symbols, whatever the organism studied; row order is not kept.

Genes (6): CMTM8 MAL MAL2 MALL MYADML2 PLLP
Column: mmr-29-04-13181.nxml-Table_I-Gene_names

Paper: PMC10884788
